Paper: PMC6557840 (part 4 of 7)
Gene lists read by software from the paper's tables and supplementary files (Rummagene). Names were converted to human gene symbols, whatever the organism studied; row order is not kept.

Column: 41598_2019_44924_MOESM2_ESM.xlsx-Not_Protected_Day_of_Treatment-ENSEMBL_ID
Caption: baseline gene expression values were unavailable and were imputed in a gender-specific manner (Fig. S**1**)  Supplementary Dataset 1
Genes (2232): NLRC4, SLC25A24, TIGD7, CYP27A1, EIF5A, CCDC85C, NUB1, ATP9B, STAT4, PCSK5, ACBD6, DET1, RASGRF2, TOP2A, BFAR, ZNF41, LRRN3, ZNF287, COPS5, BATF, SEPTIN11, FHIP2A, MAN1C1, COX5B, RNF170, ALPL, ATG5, NAMPT, GBP5, NIPSNAP3A, TRAF3IP3, ELP1, KDM5C, CFAP298, LIX1L, PTGS2, CCZ1, P2RY13, PDIA6, PGAP1, RAB11FIP3, CNNM4, RPL12, BCL10, ATG3, CEP85L, SLC4A7, ASPHD2, VPS26B, SCRG1, ARF1, CACNA1E, FCGR1A, POLB, LOC124904411, ATP6V0B, TIFA, STK10, SPTLC1, C21orf91, MILR1, MROH1, SERINC1, LMTK2, TAF10, SAMHD1, SNIP1, SEPHS2, LAPTM5, IRS2, VAMP3, DGKG, DPH3, THAP6, FRMD4B, PLXNA3, BRD3, UCK2, TEX10, SH3GLB1, WDPCP, RB1, ISG15, IKBKB, VBP1, TRIM22, STARD3NL, MR1, SLC25A37, TCTN1, MBOAT2, ZNG1B, ARRB1, TRIB1, ANXA1, TAX1BP1, LIMK2, IER5, CANX, HEATR5B, POU2F2, SYNE3, DIAPH1, GCH1, TBCD, PLCG1, GLUL, SPATS2L, GPR65, CNDP2, ATP6V1B2, TOP3A, RUNDC3A, CCDC7, CLEC4E, CCNL1, ATP6V1E1, CAPZA2, DCPH1, FLVCR1, ACCS, AP3S1, FKTN, MED12L, MTMR12, ZFHX3, PITPNM2, DDX46, CEP104, MBOAT1, AP1S2, MSL1, UBR1, SRP54, TATDN3, SNRNP27, ARHGEF9, TXNL1, AAK1, NLK, HEG1, PRELID1, MS4A4A, UBE2Q1, ERV3-1, MTMR6, SPECC1, MTCH2, RHOH, MGA, CD48, BCR, GPN3, GYPA, KCNQ5, CEP68, CCL3L3, HLA-DMA, TRAF1, CFAP45, DCAF11, ATP6V1D, PDE8A, ANGPT2, TMED2, NINJ2, AMDHD2, TRERF1, SERTAD2, NAA16, CTNNAL1, MARCKS, RGPD6, ZNF398, CDC26, OSER1, RPS6KC1, SLC38A2, MLXIP, PASK, ATP5MC3, KDM2B, TMBIM4, IL2RB, AQP9, TSPYL2, ANGPT1, HUWE1, CTSL, LEMD3, ALMS1, GOLGA8B, LYN, TCP1, OAS1, UGGT2, PKNOX1, GDF7, RICTOR, BECN1, EMC7, AMPD3, FIG4, PRKCD, CDIPT, AZIN1, PPP1R12B, TMEM60, DNAJA1, EAF1, RGPD5, FAM135A, FCMR, BORCS5, ZNG1C, TMEM41A, STS, CCT5, CYFIP2, IRF7, TCF12, LRRC37B, TNFSF10, PSTK, ZNF528, ARHGAP32, COL10A1, ABHD3, LRIF1, SLC35A5, PACS1, CNTLN, ANKRD22, TRAPPC6B, KLRC4, ALDH1A1, OSTM1, CHD7, CR2, CCDC141, HLA-DPA1, PSENEN, RNF145, MBP, ABCB4, DNAAF10, SLC23A2, PPP2CA, HSPA8, CEP19, IP6K1, FERRY3, SCAP, SLC71A1, PARP8, SAMD9L, ENOSF1, MMS19, ZNF33B, OXNAD1, GATAD2B, ZC3H7B, IMP3, IFI44L, C18orf21, CKLF, MYO9B, NDUFB5, KYNU, MYO5A, PTPN6, KIAA1958, EML3, LTA4H, FCGBP, ATP8B1, ZC3H8, ORMDL3, ATP5F1B, AP5M1, SRRM2, KIF1B, MIER1, PLAUR, MAPK8, EPB41L3, GRB2, YLPM1, ANKRD36B, ANXA3, ADAR, NABP1, MGAT5, CCR1, CFAP44, MIMS2, TBC1D9, TOP1, TMEM183A, ZNF236, KNL1, COX7A2, B4GALT5, NMI, CGGBP1, KLRK1, ARL4A, COPE, DIP2A, TMX1, EFCAB7, FEM1C, CC2D2A, CTSB, RBM28, KIF5B, TGIF1, H2AC6, PPFIBP2, RAD50, KLF13, PLEKHO1, GNAI3, STX12, FBXO28, ATP1A1, ZMYM4, MVP, MPZL2, LACTB, SETD5, RASSF1, C5orf15, RPL22, SOCS5, SORT1, TARBP1, CNBP, FBXW7, IRAK2, PRDM1, GLIPR2, TAS2R31, DHRS9, ATP6V0D1, MCCC1, NCOR2, P2RX7, INPP5B, HNRNPLL, GIMAP2, CMPK2, HNRNPF, ZBTB16, RAMAC, TIMM10B, ZC3H11A, GPX7, SCCPDH, EID1, FLNA, CD4, PDE7A, TRMU, CDK5RAP2, NCF4, CD164, SLC24A1, CDKN2D, UBE2E1, AMN1, PPM1H, TSHZ2, RFTN1, MMP25, DTX3L, BMX, PSMB6, MYEF2, HLA-DPB1, MAPK14, TLR7, MED14, EPS15, OSBPL11, TSNAX, ZBP1, AKT3, SPRED1, RBM18, CUL1, LIG4, PABPC1, PLEC, EHBP1, PCMT1, AFF3, XPO5, STK3, TANGO2, TASL, CFP, RTP4, CEP162, ZMYND11, ANKRD11, RPL9, MSR1, TMEM126B, CYCS, DSC1, BLTP3A, INO80, DNAJB9, TAP1, CYTH3, ADIPOR1, SMCO4, LY96, PICALM, ZNF24, CERK, VCF1, APOL6, AHCYL2, CD36, DNAJC16, PSMD4, KCNJ2, RIC3, SUN1, NIPSNAP2, DNAJC7, DERL2, PSMD14, USP3, TSPAN5, POLD3, SRP72, MAP4, RP2, IFITM1, MAVS, MIB1, TAGAP, CD38, CLEC1B, ADAT2, SAMD12, RAB39A, LATS2, ANKRD12, CTNND1, UBE4B, ZNF253, CERS4, IGSF6, LY9, RAB24, SLC71A2, STN1, ITGAX, IGF2BP2, DROSHA, SULF2, ZFYVE26, VDAC3, VTI1B, XAF1, RAB3GAP1, FOSL2, FAM120B, ACSL1, IFIT1, PDCD1LG2, OSBPL10, TGFBR3, FGD4, TMEM167A, RGS1, SLK, TOP2B, SMIM14, TTPAL, ZBTB20, TMEM184B, ARL6IP1, UGP2, NBPF1, MAN1A1, HERC5, KLF12, RBCK1, TIMM10, DBP, NASP, TRIM25, CASP10, FAM8A1, CALCOCO2, MAP3K4, PTPDC1, FGFR1OP2, WWP1, CASP3, SMAD3, PPP1R16B, UBE2M, LILRB3, NUP188, RBM14, ZNF551, PTPRM, ISG20, CASP4, GTF2E1, TLR8, TET1, PGM5, ABCA1, KBTBD11, GPD2, SNX13, MTMR11, RPL23A, RREB1, THRA, CSRNP1, STYXL1, NUP155, TOMM22, APOBEC3A, CUBN, MAP3K12, MORF4L1, TLR4, JUNB, PARP10, CTNNA1, NTNG2, NELL2, ACTR10, P2RY12, CCT7, PCTP, PPP1R13B, ZNF780B, SNX27, MIA3, SPPL2A, C1orf21, KLHL36, RNF6, ZNF317, STRADB, NLE1, EIF2S2, RAD54L2, LPIN1, TTC12, ZNG1E, STMN3, CBR1, COPB1, EPB42, BROX, TFCP2, CDC42, VPS41, RFX5, GDE1, DEK, FGR, ZFAND6, RHOU, PIEZO1, SQOR, DNAJA2, SH2D1B, JAK1, FUS, NAB1, PPM1L, VIPR1, RING1, DOK6, PPP4C, ABLIM1, ZNF281, PLEKHG1, PRF1, XK, VPS9D1, PIK3R1, RPS2, NFATC3, PLXNA4, ARID2, RNFT1, PRDX1, OAS2, ABCC5, CDC123, RELL1, COQ8A, DCUN1D2, LSM8, PLEK, TTLL4, HACD2, LMO4, GTF3C1, IRF2, SLC27A3, CDC40, RFK, BIN3, HTATIP2, PIM1, ABTB3, IFITM3, SMIM15, ZBED4, AKNA, CD300E, ERI1, ZNF600, SELENBP1, CNNM2, DST, PABPC4, RCAN3, REV3L, PAFAH1B2, RNF19A, PCGF5, CASK, CLEC2B, EIF4H, EIF3L, SLC25A29, H4C14, EXOC6, ZBTB38, TUBA1B, CCDC28A, XYLT1, TACC3, PACS2, SMARCC1, PARP16, FAM153A, MARCHF1, ATP8B2, THBD, SLC2A13, RWDD4, MGAT4A, HERC1, BLOC1S2, ZNF783, VPS51, ACSL5, APEX1, ZDHHC13, PTP4A3, AGL, ANKRD17, BLMH, TNFSF13B, GABPB2, YPEL1, SIDT1, ING5, UBA6, H2BC4, ADARB1, USP13, GPATCH8, PPM1F, IL15, MSRB1, CDHR3, SRI, BUD31, HLA-B, MIIP, CEP290, ECT2, SPICE1, COX7B, ATP10D, CEP120, TMED7, BBS2, ADAM19, DUSP6, SERF2, APOL2, EIF3I, FYTTD1, TOM1L2, ZNF154, TBPL1, HMGB1, UXS1, ATP10A, TAP2, RILPL2, MPRIP, LANCL1, NUDT3, FSIP2, TBK1, KAT5, ITPR3, PSMB3, CDK2AP1, SCARB2, OAS3, ZC3H12B, BST2, NFRKB, OXR1, TPMT, PSMA6, AUH, TGFBR1, SMU1, ATXN2L, MYBL1, P4HTM, NPTN, MKRN1, RPRD2, FEZ2, GLG1, HLA-A, IFFO2, PITHD1, MMADHC, NOAZFP, PHF12, USP48, TMLHE, APOL3, PCNT, LAMP3, FLVCR2, KLRC1, OCRL, MCMBP, DGKZ, ADPRS, LIPN, KAT2B, RRAGC, ITK, WTAP, FCGR2A, TRABD2A, SPG7, SREBF1, CYBB, IFIT2, MTF1, CDC34, TXK, CDK5R1, TDRD7, MRPL16, POLH, SUPT6H, SMG6, CHST7, HNRNPR, MTERF4, CHD3, NECAP1, LST1, SNTB1, IL1B, DUSP16, KBTBD2, SPAST, SHPRH, MLH3, CDC73, CSGALNACT1, RPAP2, CYRIB, DNA2, SEC63, STRBP, ZNF26, CMTM6, S100A12, TLCD4, MX2, CACNA2D3, PHACTR2, DYNLT1, EP400, POLI, SLAMF7, PLAAT4, FRMD3, IRF4, AIM2, KLRC3, CIMAP1B, CEP95, TDG, SUN2, GEMIN4, ARAP2, TMEM50B, GTF2E2, SUMF2, FKBP15, SLC8A1, PRRC2A, MADD, SP140, IL24, PHTF1, HNRNPH2, MSI2, ZNF43, TRMT10A, HNRNPC, FAM120C, PLCB2, IFI35, LEF1, XKR8, NBEA, GTF2H2C, HGSNAT, PARP14, FANCA, ZZEF1, MEFV, CASP5, PRRG4, EXOC1, GET3, TSPAN3, ZCCHC14, CHMP3, CDKL1, LYZ, KMT2A, MYH9, DENND1C, DNMT3A, VASP, ELF2, PLSCR1, CDC50A, SLC17A5, GNPTAB, HINT3, NIPAL3, PPP2R1A, SYNRG, SDE2, PLBD1, USP40, TMEM208, NAT1, ITGA5, POLE4, PI4K2B, EPHX2, ATP6AP2, SEC62, KLF9, KPNB1, ME2, GARRE1, SLC38A1, NCAPD2, FAM32A, MPC2, MICB, BRMS1, CXCR2, H3-3A, CACYBP, CA1, PLCL1, IFITM2, POM121, RUBCNL, KLHL6, RBBP4, SDCBP, IFI44, ZNF200, CRYGS, DHRS12, MTOR, FAR1, LIPM, UBA3, RBM12B, BPTF, SMARCD3, PRKCH, LMO2, SCYL3, BCL2A1, PGGT1B, RSAD2, TIAM1, SZT2, TMEM204, FAM114A2, ZNG1A, ADAM22, MAST4, TPD52, CLCN4, PTGES3, FBXL5, GK, IFT56, BCL6, SIAH2, ATP2B4, LTBP3, WDR91, FAM177A1, SACM1L, GPATCH1, BCL2, ORMDL2, FLOT1, SESN1, RNF114, RNF13, OSTF1, GLRX5, DNAAF9, IRF2BPL, PLCG2, SEMA4D, OTUD7A, BBX, PUS3, SIRPA, TFEC, LILRA5, MSRB2, IKZF3, VNN2, CBLB, CHD6, CTSA, NOD2, DNAJC25-GNG10, SNX22, RBM12, YIPF5, SIRPB2, USF1, DRC8, HORMAD1, WDR45, AMZ2, JAK2, RNF149, SNRPG, PSMA1, APOBEC3B, NOL4L, TNFAIP6, URB1, SNAP23, ETV7, PPM1B, CFLAR, RFLNB, MITD1, SEC22C, FCER1G, KCNA3, DR1, PLA2G4A, CTSW, CCT3, FFAR2, ELAPOR1, DCAF1, MCL1, SEC61A2, NMT2, CREM, BDP1, SAMD9, NFATC2, NDE1, PARP6, IL7R, WDR41, FBXO32, SGPP1, CYREN, HDAC9, TIMM17A, ASAH1, AGO2, SRPK1, AMIGO1, PPP4R2, MXI1, ZBED11, DNAH1, UBASH3A, PHF20L1, C5orf63, HIP1R, FES, PITPNC1, PANK2, IGFLR1, PRR14L, LPGAT1, TVP23B, CTSC, PDCL, GNB4, HSPD1, IK, PRDM2, ITM2B, SEPTIN6, HDGF, HLX, PLAC8, SNX14, ALG13, TMEM185B, GNG7, MPI, SAMD4A, MCTP1, DAD1, UBL5, ZMYM2, TSC2, PSMD7, NFX1, CYLD, DCAF8, ZNF891, ZNF367, SLC7A7, H2BC18, PPA1, LMTK1, SHOC2, ERP27, GTF3C2, FCGR3A, RAB10, SELL, CARD6, ATP2A3, YEATS2, FCN1, CTSZ, NLRC3, HPS5, LUC7L, H2BC10, HELZ2, CSF2RB, SLC4A1, UBTF, SERPINB1, FCGR3B, PML, APBA2, ABHD13, MTR, ARHGEF40, KLHDC4, IKZF5, PTPRC, GEMIN5, BID, RNF146, ERMP1, ZBTB40, TIPARP, SSH1, CALHM6, HLA-C, DNAJC1, ARID1A, IFIT5, ABCB1, TIPRL, DDX31, BAZ1A, IFI30, IFI16, B3GNT5, HCAR2, SPEN, TRMT2B, DUSP5, HHEX, ANKRA2, IKZF1, C1QBP, RENBP, PEX3, CEBPD, SLC20A1, MOSPD1, PHF5A, CD59, FYB1, PATL1, SIN3A, CCRL2, SLITRK4, AZI2, FCRL3, PTPA, OGFR, SLC26A8, TPM3, PFKFB2, GOLPH3, TRAFD1, ACBD3, HNRNPDL, TUT7, TMEM165, RNASEL, EMC3, RAB28, SRP19, OASL, TTC5, SLC25A16, HLA-DRA, GRAMD1C, GSN, NUSAP1, ZFYVE9, ALPK1, SLC40A1, VPS25, FBXL20, EIF5B, UNC50, CRNKL1, TTC3, SKAP1, TMEM252, PCMTD2, ST6GAL1, IDH1, TRAPPC9, ZNF155, VCPIP1, VPS4B, FMR1, LRRK2, SLC39A8, CHMP7, ZNF318, CCR2, SPEF2, ATP2B1, GIMAP1, MLLT6, RALGAPA1, PARP15, RILP, SMARCA2, VPS13D, PYHIN1, VAMP7, PHF8, SNRNP200, SIPA1L1, ALOX5AP, ARSG, KLF6, CARD16, B2M, ZNF230, LAPTM4A, NSUN3, SPTBN1, OMA1, HARBI1, CACNB4, AP5B1, PTPRK, AK5, NBPF8, DNM2, SPOCK2, PLXND1, CLIC1, KCNJ15, LCP1, LYRM1, VCL, FNBP4, NT5C2, SLC22A15, BLCAP, CGAS, CCDC69, H2BC26, RAPGEF1, TNRC6B, SCARF1, KIAA0319, ICAM1, SKI, PXYLP1, DENND11, CENATAC, ESYT1, CHD8, ULK1, BRAT1, ZCCHC2, YBX1, ZNF407, GTF3C4, PRKDC, N4BP2, SUGP2, NOL9, MAPKAPK5, PRDM5, DYNC2H1, GRIN3A, KCTD7, NEXN, NOP10, SF1, HEATR1, HACD4, SLFN12L, CMTM3, EIF2AK4, PIGL, EIF4G3, GASK1B, EMC2, DOCK10, ACSL4, TBC1D4, PSME1, TRRAP, CILK1, GLRX, FAM91A1, TENT5A, BLVRA, DISC1, ELOA, CMTR1, ISCA1, ARPC2, ATRN, HIF1A, SLC60A2, AGFG1, KIF27, KLRF1, HADHB, KAT6B, RAB1A, JADE1, RIOK3, ATP6V0E2, ATG2B, GOLGA8A, DGCR8, POLK, SERINC5, ATP6V1G1, MANF, MAST3, NRAS, AIF1, CDAN1, AKAP5, TBL1X, PATJ, JAML, NCF1, DDX59, TPRKB, P2RY14, DPYD, TRIM5, ANXA11, TMC8, DDX21, ITPRIPL2, PLEKHG3, RNF20, CSNK2A2, ARHGEF7, DPM1, NSD1, ZMPSTE24, STAG2, PCBD2, KRT23, TNRC6C, FBXO6, SP100, GDF11, ETS1, CREG1, VMP1, PHF10, INKA2, MTHFD2, ACER3, NFE2L2, TRIM21, ZBTB4, TPST2, PELI1, PHF23, TAF12, SEL1L3, A2M, NPC1, LMF1, TYMP, PARP9, RAB8B, TASP1, MLKL, QPCT, SNW1, TRIM69, D2HGDH, DERA, GTF2I, PTGDR, TMEM42, GBP3, FYCO1, EEIG1, ABAT, CHMP2B, AKAP13, POLR3H, PON2, TMC6, ZNG1F, AUP1, SYT2, RBM23, STK39, CD53, RPLP1, CDYL, MDH1, NRIP1, DCUN1D3, CAD, CDC14B, AKR1B1, UBE2J1, TCF20, MYNN, RHOT1, NIBAN3, KLRD1, MRPL44, NISCH, COP1, CDS2, ERMN, SLC16A6, ARLN, ENO2, SMARCA4, PSMB4, MDN1, CLEC5A, DPEP2, SNX3, NRCAM, ZNF717, MACF1, TAF7, SLC30A1, PLEKHA1, TNRC6A, IGBP1, SNX25, UBE2D1, SUMO2, ST3GAL6, ARID4B, ANXA5, BLTP1, CCT2, RPL28, PLA2G7, SMCHD1, ZNF331, SEPTIN9, AHSA1, PRPF40A, SUDS3, ARL15, RNF125, NT5C3A, DDX60, C3orf38, PHF11, UTP20, APPL2, CNIH4, SPTAN1, GIMAP4, HSP90AA1, MGAM2, DECR1, CYP1B1, ZNF438, TRIM58, SLFN12, REEP3, TIMP2, EXOC6B, OSGEPL1, APP, RALB, EVL, MCTP2, TARS1, LSM1, MXD1, DHRS3, FAM53B, S100A9, PSMD10, SLC6A8, GHITM, PEDS1, HTT, LMAN2, PLEKHF2, SLC49A3, RAB2B, MAGT1, XPO1, KIAA0040, CTC1, ASPH, TUBA1C, SLC66A3, DSTYK, TCL1A, MXD3, CHPT1, MX1, CBX7, FOXN2, JADE2, MGRN1, LIMD1, SAMD3, GUK1, THAP1, KREMEN1, ZNF609, CREBRF, GTF2IRD2, GSTO1, SARAF, ARHGAP21, ZNF592, TGFBRAP1, RAB32, PIK3IP1, ZNF410, MS4A7, GTF2B, ABI1, IFNK, XRN1, DGKA, TPCN1, ZNF148, SLFN11, BTBD10, ACACA, TEP1, PTCH1, SPTLC2, SLC35E2B, USP24, IRAG1, PHLDA1, CD93, RAB12, AKAP6, CD40, ZFP36L2, C9orf78, VRK2, NDUFV2, RECQL, PARP1, NEMP2, CHUK, TCEANC, ANK3, SH3YL1, STARD9, STX17, DYNLL1, PHLPP2, CEP78, BACH1, CYB5R4, IL1RN, SCFD1, IL13RA1, ZNF267, ADGRE5, MORC2, LRPPRC, TESPA1, LRBA, HNRNPUL2, CRTC3, MRC2, WDR33, METTL9, TMEM123, TBC1D2B, CXCL10, TUBGCP3, PPP1R3B, CD22, ERN1, FECH, ZNF395, ATP6V0E1, H4C15, FBXO7, MORC3, TXN, ZCCHC9, CLIC2, SELENOK, PSME2, ERC1, RAP2C, H2BC6, NR3C2, C14orf119, CAMK4, TWF1, SCML1, IL11RA, PGK1, TSPAN14, ING3, DOCK9, CPSF1, PRDX6, ERLIN1, MIPEP, CD274, IL18R1, PRKAR2A, HLCS, DNAJB11, FOXJ3, GRAMD1B, TNIK, HLA-G, HLA-F, SELENOT, NBN, SMYD4, SCML4, GM2A, DSEL, PATZ1, MYOF, VSIG1, NFKBIA, KICS2, LRIG1, PPIB, CAMK2G, PHACTR1, RANBP2, PIK3AP1, AUTS2, PBXIP1, BAK1, LRRFIP2, AFDN, KARS1, FYN, CASS4, SLU7, PSMA2, TMEM167B, PRKAR1A, IVNS1ABP, CPSF7, FAM241A, CHMP5, TRAF5, DSE, INSR, BACH2, MVB12B, DENND1B, HEMK2, FRMD8, GBP2, NDUFB3, ASNSD1, MICU1, MSMO1, ANKRD36C, GCA, NPHP3, PRKCA, PSEN1, ZC3H15, ABL1, BTBD1, DGKD, GALC, TRIQK, XRCC4, C9orf72, LRG1, GMFG, ZNF852, ZNF652, MRPL33, SP110, CCNDBP1, GMFB, GBP4, CD160, SLFN13, SDHD, HLA-DMB, SCIMP, ERCC6, SRBD1, CDKAL1, GLO1, ADGRE3, ABT1, KLHL3, IRF1, ZNF275, ARFIP1, SDHB, GTPBP1, EIF4E3, NPIPB5, MAT2B, ANPEP, EIF2AK2, ZNF862, SLC15A3, CAPZA1, RBM5, ASMTL, PCNX2, DEGS1, PLCB1, SETBP1, ST13, MS4A6A, DIS3L2, ERP44, JAKMIP2, ARL11, EGLN2, CLC, CD6, CD96, SLC44A2, BBS1, CCDC191, GPBP1, SLC35E3, UBR4, KCNE3, NDUFA2, TMOD2, GYPC, CLEC4A, GADD45B, AHNAK, SFT2D1, GAN, SRCAP, SAT1, SCRIB, SOCS3, TMEM140, LRRC4, PKD1, ELMO1, UBE2L6, SOX6, BRCA2, ARRDC3, LOC102724594, TMEM63A, DAPP1, CBX5, EZH1, RAP1B, THEMIS2, WDR27, C5, HIPK2, ACP6, LYPLA1, SWT1, JMY, HBP1, COPB2, SLC2A3, MYO1D, MAPK13, DHX57, MFAP1, AMFR, HSD17B11, TAFA2, XPNPEP3, RMI2, CUL9, PDIA3, PFKFB4, NPC2, H3-3B, TCF4, FAS, GALNT3, NLRP12, ZC3HAV1, DDIT4, PSMB9, PRPF8, LPCAT2, FAM111A, NFIL3, PRPS2, NFKBIZ, RAB8A, NPIPB4, PECAM1, FLNB, YPEL2, PTPRO, NEB, ELAPOR2, GALNT4, PSMC6, PCSK7, CBFA2T2, GSDMD, TLR2, RPS9, SLC8B1, PDK4, ABCA5, USP33, RTF2, MARF1, NUP210, KIF23, TC2N, AP1AR, WDFY1, PDCD11, SNX20, EPS15L1, LPAR6, VPS72, SLC31A2, TCF7, PGM3, NLRP1, VSIG10, CHCHD2, CD8B, TIPE2, SBNO2, CAMK1D, HERPUD2, DMXL2, NDUFAF1, H2BC7, MBD2, LAT2, LAMTOR1, MOSPD2, RIPK2, GNA13, EIF4E, INSYN2B, CASP7, MTSS1, AMPD2, BTN3A2, SCYL2, MAPK8IP3, ZNF875, LRRK1, WSB1, PARP12, APBB1, UTP25, CARS2, HMBOX1, NBPF9, FCAR, ALAS2, IL10RB, LHFPL2, PSMB10, SSB, SLC9A9, TANC2, HARS2, LAP3, ARAP3, IRF9, WDR19, TRAPPC4, TPM4, NCF2, FAR2, TOGARAM1, BLZF1, CLUH, H4C8, ITPRID2, TSHZ1, CCT8, IMPA1, TMEM33, TAMM41, EPSTI1, NDUFB6, FZD5, IDO1, GCNT4, THEM4, TNFAIP8, BIRC2, MRTFB, CCR7, RTTN, DELE1, ANKRD36, ARPC3, FKBP5, GYPB, IKZF2, RUNX2, FAN1, RMC1, FOXP1, FMNL3, IFI6, BST1, PZP, FOCAD, RIGI, CEACAM1, NCALD, POMP, FAM13A, ZNF350, TOR1B, CIRSR, COPG2, CD2AP, NDUFA13, ZMAT2, PTCD2, ADM, MNDA, SVBP, MAP3K8, NUCB1, NCOA7, ZNF831, TMCO1, PLXDC2, VGLL4, CDR2, ITPR1, CRLF3, ARL6IP5, DDHD2, OSGIN2, TCAF1, DDIAS, UFM1, PPP1R3D, CHD4, ZNF337, SLC22A4, STX11, SBF2, PER1, REST, CLEC6A, PLEKHM3, MSH3, TUBGCP6, PI4KA, TTN, SCAPER, CENPI, HMGB2, SPART, CYSLTR1, TBC1D30, SRGAP2B, CCDC88C, CASP1, LONRF1, MEGF6, PSMB8, NUAK2, SRGN, ACSL3, RRP1B, MAP2K5, IPO9, LRRC59, RNF157, BMS1, FAM168B, DCAF5, PSTPIP2, MYL12B, NPIPB13, PIK3C2B, FBXO21, EXOSC2, GBP1, MOB1A, PRRC2C, S100A4, ST7L, CHIC2, ANXA2, SESTD1, VAMP5, LITAF, ILF3, IFIT3, NUP58, PMAIP1, GNS, NOPCHAP1, WARS1, HDAC4, BRD1, ARL10, FTO, NBPF15, DDX60L, RAB33B, CLEC7A, ASB1, UBE2D3, SVIL, NLRC5, PREPL, CBL, GLS, GALM, TERF2IP, KDM5B, AFG2A, WSB2, DENND1A, SSNA1, COMMD9, ARHGAP35, HERC6, MAN2A2, TANK, PMM2, H3C14, USP15, ARSB, UBXN2B, BTBD9, OXCT1, MECP2, TMEM64, GDI2, CLEC4D, H3C8, TOR1A, RTL5, ITPKB, BTN3A1, RNF181, SAMSN1, CLYBL, PRDX3, CAPNS2, CDC42SE2, CXCR5, BRK1, SHISA5, ASXL1, GGA2, MPHOSPH9, AKIRIN2, IVD, ARPC4, RNF19B, PTTG1IP, NBPF3, PVR, SERPING1, JARID2, CLEC17A, RARS1, GBP6, LRCH3, MAB21L2, LDLRAD4, TM2D3, DGLUCY, SEC24D, KIF24, STOM, LRR1, UBB, PCDH12, CHD1, PUM1, CD79B, DOCK4, PSMD6, NDUFA9, TMEM219, MYLIP, USP25, NUP160, APOL1, SLC16A3, PARP11, MYL6, CPEB4, EDEM2, CEACAM3, CD163, LDLRAP1, DISP1, ZNF529, RASGEF1B, RNF213, HNMT, HSBP1, HEMK1, ZBTB5, CA5B, TRANK1, ADNP, TLR1, PP2D1, CTSS, ANKRD13A, MEF2D, RASA3, PAK1, USO1, H3C6, RAB5IF, ESR1, SCPEP1, DNHD1, MAU2, DCAF12, USP1, KMT2D, CD63, ARL6IP6, DIAPH2, NUMA1, TAF13, SLC31A1, GAS6, NCOR1, HLA-E, PDE4B, OBSCN, FGL2, TTC13, ZC3H12D, SNX10, NPIPA1, ATP5F1E, FCRL6, ANKMY1, NETO2, HERC2, MYO9A, PARK7, FAF1, TMEM205, TIMCC, LAS1L, C1GALT1, CSTF2T, ARL5B, PITRM1, EFR3A, CDK17, LHX4, SLC25A28, DYNC1H1, NAGK, SKIL, CYP2R1, DCHS1, XPC, LMNB1, NSUN4, HCAR3, ACTR3, GNG10, STIL, ATP5F1C, JKAMP, PRR5L, ATXN7, MYL12A, SEC22B, SLC25A26, NCAPD3, ZMIZ2, PDK3, TMEM45B, KLF11, ZNFX1, DMAP1, MYD88, STX3, TFG, ATP1B3, CD300A, CIBAR1, STAT1, TMEM59, TRIM38, SECTM1, TLE3, ACOT9, ACACB, ACO1, STAT2, DERL1, SAR1A, SMARCA5, YIPF3, TNFAIP2, TLK1, PSMA4, KCMF1, MTMR4, PDPR, TMEM50A, AGO1, RBBP8, ATP11C, TM9SF2, GNPAT, PPP2R5A, TTC39C, TRIO, CXorf38, DYRK2, FOXK1, RAB20, HSPA6, EPHA1, BRD4, CHI3L1, MAP4K2, VWA8, PEX2, DNAH6, SYF2, IFNGR2, PRDX5, IFIH1, PID1, URGCP, DIPK1A, UCHL3, RNF216, SFI1
